Paper: PMC5289431
Source: Rummagene, which extracts columns of genes from supplementary tables. Genes are given as human symbols even where the study used another organism, and not in the table's order.

Column: pone.0170535.s003.docx-0-Symbol
Caption: prediction was performed by using TargetScan with the 95% context percentile and conserved method (**S3 Table**)  Predicted target genes determined by using TargetScan 6.2 with a 95% context percentile and conserved method.(DOCX)  Click here for additional data file
Genes (16): USP32, PGM2L1, DTL, LRRN3, SAMD12, ARMC2, RBPMS, LYRM7, USP6, USP46, SCAF8, CD163, CLXN, TXNDC15, POFUT3, IGSF3
